Paper: PMC11364368
Source: Rummagene, which extracts columns of genes from supplementary tables. Genes are given as human symbols even where the study used another organism, and not in the table's order.

Column: v1.xml-Table_1-Target_1
Genes (8): SIRT2, PRMT5, HDAC8, KDM5C, HDAC6, WDR5, NSD3, EZH2
